Paper: PMC10911345
Source: Rummagene, which extracts columns of genes from supplementary tables. Genes are given as human symbols even where the study used another organism, and not in the table's order.

Column: aging-16-205521-s002.xls-supplementary_table_1-Supplementary_Table_1_Differentially_expressed_genes_of_LUAD_from_the_TCGA-LUAD_dataset_compared_to_normal_samples_P_0_05_and_adj_p_val_1
Genes (333): INHBB PTK2B PPARG MAPK1 LGALS1 BNIP3L BCL2L15 ITGAV EPHA2 RELA TLN1 ABHD2 BCAR1 CEACAM5 PLG IFI27 TRIM31 EEF2K PTEN CLDN1 TAGLN TIMP1 VTN CDK11A ABHD4 BIRC3 COPS5 RAD9A CD36 HRAS PLAU NFE2L2 MMP9 CMA1 AKT3 PHLDA2 RHOG CSPG4 UCHL1 SKP2 CHUK DOCK1 SRC PDK4 IGF1R TSG101 LTB4R2 EDIL3 DLG1 NTRK1 RHOC ITGA3 ZNF32 CEACAM3 CDH2 ROCK1 ITGA2 CDCP1 EZH2 NOX4 IGF1 PTK6 BMP6 CASP2 RIPK1 ANGPTL4 VPS37A HAVCR2 BRMS1 HMGA1 CTTN CD63 IL17A MMP13 PDGFRB PIK3R1 DAP3 STK11 PIK3CB FGF2 CEACAM1 HGF CCND1 TNFRSF1A SCRIB ERBB4 PRDX4 SERPINA1 FER RANBP9 TSC2 CCR7 PAK1 ITGA4 SESN3 CDK11B PTPN11 ILK HMOX1 BNIP3 ZBTB7A NRAS RBL2 PPP1R13B TNFRSF10B SIK2 TGFB1 NRP1 LAMA3 ATF4 CPEB2 ARHGEF7 PRKACA BAG1 HK2 MYC SIK1 PDCD4 CDH3 NQO1 CD44 GLO1 PPP2R5A SLCO1B3 SESN2 LATS1 NOTCH3 RHOB EGFR PYCARD SFN TRAF2 SPINK1 MAPK3 PAK4 ABL1 TLE1 KLF12 EPHB6 TP53 LAMB3 AFAP1L1 CHEK2 LGALS3 MTDH MCL1 PRKD1 EIF2AK3 BCL2 PTHLH TLE5 HIF1A THBS1 CTNND1 AFP TWIST1 MUC1 MAPK8 CTNNB1 BAX UBE2C PRP4K PRKCQ CDKN1B IL6 IKZF3 COL13A1 SOD2 MAVS YAP1 PTPN1 ITPRIP RAC1 ITGB1 KL CASP6 XIAP CEACAM6 HOXA10 CASP10 FAS DAPK2 BAK1 PLK1 MAP3K7 SP1 OLFM3 CALR CCN6 VEGFA ADCY10 USP9X EGF SATB1 PAK2 S100A4 CYCS CAV1 RAF1 MNX1 CRYBA1 HTRA1 KDR BAD PTRH2 MYO5A CBL MAPK11 COL4A2 FADD CDKN2A MSLN ANGPTL2 HMCN1 CEMIP CXCL8 SIRT1 EEF1A1 MET ETV4 PTK2 LRP1 AR EDA2R MYBBP1A GLI2 ELK1 PIK3CG BCL2L11 RPS6KB1 CLU CASP8 LMO3 MTA1 GLUD1 ZNF304 CXCL12 CFLAR ZEB2 CRYAB CCAR2 GRHL2 BDNF SH3GLB1 MDM2 RB1 BST2 TUBB4A AKT2 PRKCA NTF3 ITGB4 TPM1 PIK3R3 LPAR1 PAK3 CCDC178 MAP2K1 CDKN3 BIRC5 CASP9 CXCR4 ELANE PLAT PBK KRAS CSNK2A1 BMF ZEB1 CEBPB ITGA5 SESN1 SLC2A1 ITGA6 MMP2 CCN2 BCL2L1 PIN1 SHC1 DAPK1 TNFSF10 E2F1 APOBEC3G CPT1A MMP11 STAT3 AKT1 PLAUR SPIB SIRT3 BID ANXA5 PPP2CA ERBB2 CASP3 FASLG TFDP1 BRCA2 NOTCH1 FN1 PIK3CA ANKRD13C NAT1 FASN SDCBP RHOA WNT2 CCN1 BSG LTF PPP2R2D PTGS2 YWHAZ SMAD4 CDH1 MTOR IQGAP1 BRAF ITGA8 LAMC2 MYH9 TLR3 NTRK2 PRKCI CD151 MGAT5 SIRPA SNAI2 KDM3A TNFRSF12A PARP1 CDKN1A PPP2R1A
